Source: Rummagene, which extracts columns of genes from supplementary tables. Genes are given as human symbols even where the study used another organism, and not in the table's order.

Genes (40): BANK1 BBX BDH2 CLEC3B DNAJC1 EXOSC7 FOXP2 GALNT10 GRIA1 IL20RB KIAA1143 KIF15 MDFIC MLLT10 MSL2 NCAM1 NCK1 NEBL PCCB PPP2R3A PTPRO RERG SKIDA1 SLC35G2 SLC39A8 SOX6 STAG1 TCAIM TGM4 TMEM158 TMEM42 TOPAZ1 ZDHHC3 ZKSCAN7 ZNF35 ZNF445 ZNF501 ZNF502 ZNF660 ZNF852
Column: Table1.xlsx-Table_S7-Supplemental_Table_S7_Cis-eQTL_mapping_of_PLACO-defined_shared_risk_loci_in_EyeGEx_and_GTEx_brain_tissues

Genes (41): BANK1 BBX BDH2 CLEC3B DNAJC1 EXOSC7 FOXP2 GALNT10 GRIA1 IL20RB KIAA1143 KIF15 MDFIC MLLT10 MSL2 NCAM1 NCK1 NEBL PCCB PPP2R3A PTPRO RERG SKIDA1 SLC35G2 SLC39A8 SOX6 STAG1 TCAIM TGM4 TMEM158 TMEM42 TOPAZ1 ZDHHC3 ZKSCAN7 ZNF197 ZNF35 ZNF445 ZNF501 ZNF502 ZNF660 ZNF852
Column: Table1.xlsx-Table_S7-Unnamed_1

Genes (42): BANK1 BBX BDH2 CLEC3B DNAJC1 EXOSC7 FNDC3A FOXP2 GALNT10 GRIA1 IL20RB KIAA1143 KIF15 MDFIC MLLT10 MSL2 NCAM1 NCK1 NEBL PCCB PPP2R3A PTPRO RERG SKIDA1 SLC35G2 SLC39A8 SOX6 STAG1 TCAIM TGM4 TMEM158 TMEM42 TOPAZ1 ZDHHC3 ZKSCAN7 ZNF197 ZNF35 ZNF445 ZNF501 ZNF502 ZNF660 ZNF852
Column: Table1.xlsx-Table_S7-Unnamed_8

Genes (21): ABHD6 ARPC5L BAK1 C1QTNF4 DCAKD DIAPH3 GMPPB MST1R MTCH2 NDUFS3 NMT1 PDHB PSMG4 RBM6 RNF123 RPP14 SNX32 TM6SF2 WFIKKN1 ZNF501 ZNF502
Column: Table1.xlsx-Table_S9-Supplementary_Table_S9_Overlap_of_significant_genes_associated_with_both_MCP_and_DED_in_SMR_in_enriched_tissues; Table1.xlsx-Table_S9-Unnamed_5

Paper: PMC13634800
